Source: Rummagene, which extracts columns of genes from supplementary tables. Genes are given as human symbols even where the study used another organism, and not in the table's order.

Genes (8): CD19 CD27 CD34 CD58 CEACAM6 MME PTPRC TNFRSF9
Column: raon-58-1-raon-2024-0006.nxml-TABLE_1-Antigen; raon-58-1-raon-2024-0006.nxml-TABLE_4-Unnamed_0

Paper: PMC10878768
